Gene lists read by software from the paper's tables and supplementary files (Rummagene). Names were converted to human gene symbols, whatever the organism studied; row order is not kept.

Genes (9): PECAM1 ITGAE FLT3LG CD40 PTPRC KRT19 CD8A CD4 CD274
Column: 41467_2023_39759_MOESM1_ESM.pdf-0-Antibodies
Caption: shift of 2.68 ppm attributable to methylene protons (–CH2CH2–) of the succinyl unit (Fig. **1a**)  Supplementary Information

Paper: PMC10336067
